Source: Rummagene, which extracts columns of genes from supplementary tables. Genes are given as human symbols even where the study used another organism, and not in the table's order.

Genes (1556): A1BG A2M ABCA1 ABCC5 ABCE1 ABCG1 ABHD12 ABHD15 ABHD5 ABL2 ABR ACADVL ACAP1 ACE ACER3 ACO1 ACOT7 ACP2 ACP5 ACSL1 ACSL4 ADA2 ADAM15 ADAM17 ADAM19 ADAM8 ADAM9 ADAMTSL4 ADAP2 ADGRE2 ADI1 ADISSP ADM ADRB2 AEBP1 AFF3 AGFG1 AGO2 AGPAT2 AHI1 AHNAK AHR AKAP9 AKR1A1 AKR1B1 AKR1C3 ALAS1 ALDH1A1 ALDH2 ALOX5 ALOX5AP AMIGO2 ANAPC11 ANKH ANKRD11 ANKRD12 ANKRD22 ANKRD28 ANLN ANP32B ANP32E ANPEP AOAH AP1B1 AP1S2 AP2A2 AP2M1 APIP APOBEC3A APOC1 APOE APOL6 APP AQP3 AQP9 ARAP2 AREG ARF1 ARGLU1 ARHGAP11A ARHGAP26 ARHGEF6 ARID1B ARID3A ARID4B ARID5A ARIH1 ARL4C ARL5B ARL8B ARLN ARPC1B ARRDC3 ARRDC4 ASF1B ASPH ASPM ATAD2 ATAD5 ATF5 ATG101 ATG3 ATOX1 ATP13A3 ATP2A2 ATP2A3 ATP2B1 ATP5MC3 ATP6AP2 ATP6V0A1 ATP6V0A2 ATP6V0D1 ATP6V0D2 ATP6V1A ATP6V1B2 ATP6V1C1 ATP6V1H AURKA AURKB AXL B3GNT2 B3GNT5 B4GALT1 BACE2 BACH1 BAG1 BANF1 BANP BARD1 BASP1 BATF BBLN BCAP31 BCAT1 BCL11A BCL2A1 BCL2L11 BCL3 BCL7A BHLHE41 BIRC3 BIRC5 BLNK BLOC1S2 BLVRA BLVRB BMP2K BNIP3L BRCA1 BRCA2 BSG BST2 BTG2 BTG3 BUB1 BUB1B BUB3 C12orf57 C12orf75 C19orf38 C1QA C1QB C1QC C1orf162 C1orf54 C2 C21orf91 C3AR1 C5AR1 C9orf72 CACYBP CALB2 CALHM6 CALM3 CALU CANX CAPG CAPNS1 CAPZB CARD11 CARD16 CARHSP1 CASP1 CASP4 CAT CAVIN2 CBFA2T3 CBX3 CBX4 CBX5 CBX6 CCDC186 CCDC34 CCDC50 CCDC69 CCDC88A CCL13 CCL18 CCL2 CCL20 CCL3 CCL3L1 CCL4 CCL4L2 CCL8 CCNA2 CCNB1 CCNB2 CCND2 CCR1 CCRL2 CD14 CD151 CD163 CD1C CD1E CD274 CD2AP CD300A CD300E CD36 CD38 CD4 CD40 CD48 CD52 CD55 CD59 CD69 CD82 CD83 CD84 CD9 CD93 CD99 CDC20 CDC42EP2 CDC42SE2 CDCA3 CDCA5 CDCA8 CDK1 CDK2AP2 CDKN1A CDKN2C CDKN2D CDKN3 CDV3 CDYL CEBPD CEMIP2 CENPA CENPC CENPE CENPF CENPK CENPM CENPU CENPW CENPX CEP55 CERS6 CES1 CFD CFLAR CFP CH25H CHAF1A CHCHD10 CHCHD6 CHD1 CHD9 CHIT1 CHML CHMP1B CHPT1 CHST11 CHSY1 CIB2 CIITA CIP2A CIRBP CISD2 CIT CITED2 CKAP2 CKAP2L CKAP5 CKLF CKS1B CKS2 CLDN1 CLEC10A CLEC2B CLEC4C CLEC4E CLEC7A CLIC3 CLIP1 CLK1 CLN8 CLSPN CLTA CLU CMKLR1 CNDP2 CNOT6L CNRIP1 COBLL1 COLEC12 COMMD4 COMT COQ7 CORO1A CORO7 COXFA4L3 CPA3 CPE CPEB4 CPM CPPED1 CPVL CR1 CRBN CREBL2 CREG1 CREM CRIM1 CRIP1 CRTAP CRYL1 CSF1R CSF2RA CSF2RB CSF3R CSGALNACT2 CSNK1G2 CSRNP1 CST7 CSTA CTNNBL1 CTSA CTSC CTSH CTSK CTSL CTTNBP2 CUX1 CXADR CXCL1 CXCL10 CXCL16 CXCL2 CXCL3 CXCL5 CXCL8 CXCL9 CXCR3 CXCR4 CXXC5 CYB561A3 CYB5D1 CYB5R3 CYB5R4 CYFIP1 CYFIP2 CYP1B1 CYP27A1 CYRIA CYTIP DAAM1 DAB2 DAD1 DAPK1 DAZAP2 DBI DCK DDB1 DDHD1 DDIT4 DDX18 DDX21 DDX24 DDX39A DDX3Y DECR1 DEFB1 DEK DENND10 DENND4A DEPDC1 DERL3 DFFA DHFR DIAPH3 DIPK2A DLC1 DLGAP5 DMXL2 DNAJB9 DNAJC9 DNASE1L3 DNASE2 DNM1 DNMT1 DNTTIP2 DOCK11 DOK2 DPP7 DRAM1 DSE DST DTYMK DUSP2 DUSP5 DUT ECH1 ECM1 EDEM1 EFHD2 EGLN3 EGR1 EGR3 EHD1 EIF1B EIF2AK4 EIF3E EIF4A3 EIF4E EIF4G1 EIF4G3 ELF1 ELL2 EMB EMC3 EMP1 ENG ENO1 ENPP2 ENPP4 ENTPD1 ENY2 EPAS1 EPB41L2 EPB41L3 EPHX1 EPS8 EPSTI1 EREG ERN1 ERO1B ERP29 ESCO2 ETS2 ETV3 ETV6 EVL EXT1 EZH2 EZR F13A1 FABP3 FABP4 FABP5 FADS1 FAH FAM111A FAM111B FAM20A FAM20C FAM53C FAM89A FANCI FARP1 FBP1 FBXO5 FCER1A FCGR1A FCGR2A FCGR2B FCGR3A FCHO2 FCHSD2 FCN1 FDFT1 FEN1 FER FFAR4 FGL2 FGR FHL1 FKBP1A FKBP2 FLNA FLNB FMN1 FMNL1 FN1 FNIP2 FOLR2 FOSL2 FOXM1 FOXP1 FPR1 FPR2 FPR3 FRMD4B FUCA1 FUS FXYD5 FYB1 FYN FYTTD1 G0S2 GAA GADD45A GADD45B GALC GALM GAPT GAS6 GAS7 GASK1B GATA2 GBA1 GBP1 GBP2 GBP4 GBP5 GCH1 GCHFR GCLM GCSAML GDI2 GGA2 GGH GGNBP2 GIMAP4 GK GK5 GLA GLDN GLIPR2 GLMP GLRX GLRX5 GM2A GMNN GNAI3 GNB2 GNB4 GNG7 GNL3 GNPDA1 GNS GOLGA4 GPBP1 GPCPD1 GPD1 GPM6B GPNMB GPR137B GPR183 GPR65 GPR84 GPRIN3 GRAMD1B GRAP2 GRB2 GRINA GSTO1 GTF3C6 GTPBP1 GTSE1 GUK1 GYPC GZMB H1-10 H2AX H2AZ1 H2AZ2 H4C3 HAMP HAPSTR1 HAVCR2 HBEGF HCAR2 HCLS1 HDC HDDC2 HEBP1 HELLS HERC5 HERPUD1 HES4 HEXA HEXB HIF1A HIGD1A HIPK2 HIVEP1 HJURP HK2 HLA-DMA HLA-DMB HLA-DOA HLA-DQA2 HLA-DQB2 HLA-DRB5 HLA-F HM13 HMGB2 HMGB3 HMGN1 HMGN2 HMMR HMOX1 HNMT HNRNPA1 HNRNPA3 HNRNPAB HNRNPD HNRNPF HNRNPR HNRNPUL1 HP1BP3 HPGD HPGDS HPRT1 HRH2 HS3ST2 HS3ST3B1 HSD17B4 HSPA1B HSPA5 HSPD1 HYOU1 ICAM1 ICAM3 ICOSLG ID2 IDH1 IDH2 IDH3A IDI1 IDS IER2 IER3 IFI16 IFI27 IFI30 IFI6 IFIT3 IFITM2 IFITM3 IFNAR2 IFNGR1 IFNGR2 IFRD1 IGF2R IGFBP2 IGSF6 IKZF1 IKZF3 IL18BP IL18R1 IL1B IL1RN IL2RA IL33R IL3RA IL4I1 IL6 IL6R IL6ST IL7 IL7R ILF2 INHBA INPP4A INSIG1 INTS6 IQGAP2 IRAK1 IRAK3 IRF1 IRF2BP2 IRF4 IRF7 IRF8 IRS2 ISG20 ITGA5 ITGA6 ITGAM ITGAX ITGB5 ITGB8 ITM2A ITM2C ITPR2 JARID2 JCHAIN JMY JOSD1 JPT1 KCNJ5 KCNMA1 KCTD12 KDM6B KHDRBS1 KIAA0930 KIF11 KIF14 KIF15 KIF1B KIF20B KIF22 KIF23 KIF2C KIF4A KIFC1 KIT KLF13 KLHDC8B KLHL21 KLRG1 KMT2E KNL1 KPNA2 KPNB1 KRT18 KRT5 KYNU LACTB LAIR1 LAMP1 LAMP2 LAMP5 LAMTOR1 LAP3 LAPTM4A LAT LAX1 LBR LCP2 LDHA LDHB LDLR LDLRAD4 LEO1 LEPROT LGALS2 LGALS3BP LGALS9 LGMN LHFPL2 LIF LILRA4 LILRA5 LILRA6 LILRB1 LILRB2 LILRB4 LILRB5 LIMA1 LIMD2 LIMS1 LIPA LMNA LMNB1 LMO4 LPCAT1 LPIN1 LPL LRCH3 LRP1 LRPAP1 LRRC2 LRRC26 LRRK2 LSM3 LSM4 LSM5 LTA4H LTB LTC4S LUC7L3 LY6E LY86 LY96 LYAR LYN LYST LYVE1 M6PR MACC1 MACROH2A1 MAD2L1 MAF MAFB MAFG MALT1 MAMDC2 MAN1A1 MANF MAOB MAP1A MAP2K3 MAP2K6 MAP3K2 MAP3K8 MAP4K4 MAPK13 MAPK6 MAPKAPK2 MARCHF1 MARCHF2 MARCKS MARCO MAST4 MAT2A MCEMP1 MCM4 MCM7 MCOLN1 MCOLN2 MDFIC MDH1 MDM2 MDM4 ME1 ME2 MED13L MED26 MEF2C MEF2D MEIS2 MELK MERTK METRNL METTL9 MFHAS1 MFSD1 MGAT1 MGAT4A MGLL MGST3 MIDN MIS18BP1 MKI67 MLEC MLPH MMD MME MMP14 MMP19 MPC2 MPEG1 MPP1 MRC1 MRPL51 MS4A2 MS4A4A MS4A6A MS4A7 MSL2 MSR1 MSRA MT1X MT2A MTPN MTSS1 MX1 MX2 MXD1 MXD4 MYADM MYBL2 MYDGF MYO1G MYO5A MZB1 MZT1 MZT2A MZT2B N4BP1 N4BP2 N4BP2L1 NAGK NAGLU NAMPT NASP NCAPD2 NCAPD3 NCAPG NCAPG2 NCEH1 NCF1 NCF2 NCOA4 NDC80 NDRG2 NDUFA1 NDUFA13 NDUFB1 NDUFS5 NEK8 NENF NFAM1 NFATC2IP NFE2L2 NFIL3 NFKB1 NFKB2 NFKBIA NFKBID NFKBIZ NGLY1 NIBAN3 NINJ1 NLRP3 NOP10 NOP53 NOP56 NOP58 NOPCHAP1 NOTCH2 NPC1 NPIPB5 NPL NQO1 NQO2 NR1H3 NR3C1 NR4A1 NR4A2 NR4A3 NRIP3 NRP1 NRP2 NSD2 NSMCE1 NSMCE3 NTAN1 NUCB1 NUCB2 NUCKS1 NUDT1 NUDT22 NUF2 NUPR1 NUSAP1 OASL ODC1 OFD1 OGFRL1 OGT OLFML2B OLR1 OPN3 ORC6 OSBPL11 OSCAR OSM OSTC OTOA OTUD1 P2RY14 P4HA1 P4HB PA2G4 PABPC4 PACSIN1 PAK1 PAPSS2 PARK7 PARP1 PAXX PBX1 PCLAF PCNA PCNX4 PCOLCE2 PDCD4 PDE4B PDE4DIP PDE7A PDGFC PDIA3 PDIA4 PDIA6 PDK4 PDLIM1 PDXK PEA15 PEBP1 PECAM1 PELI1 PEPD PFKFB2 PFKFB3 PGD PHACTR1 PHB1 PHEX PHF19 PHF20 PHF20L1 PHLDA1 PHLDA3 PHPT1 PICALM PILRA PIM2 PIM3 PITPNA PKIB PKM PLA2G7 PLAAT3 PLAAT4 PLAC8 PLAT PLAU PLAUR PLBD1 PLBD2 PLCG2 PLD3 PLD4 PLEK PLEKHB2 PLEKHM2 PLEKHO1 PLIN2 PLK1 PLK3 PLP2 PLPP3 PLTP PLXDC2 PLXNA4 PLXNC1 PLXND1 PMEPA1 PMP22 PNISR PNN PNP PNPLA6 PNPLA8 PNRC1 POLB POLR2A POLR2L POR POU2F2 PPA1 PPARG PPIB PPIC PPIF PPM1G PPM1K PPP1CB PPP1CC PPP1R10 PPP1R14B PPP1R15A PPP1R15B PPT1 PRC1 PRCP PRDM1 PRDX3 PRDX6 PRELID1 PRKCB PRKDC PRKX PRMT9 PRNP PRPF38B PRR11 PRR13 PRSS21 PSIP1 PSMA4 PSMB8 PSMB9 PSMC1 PSMC3 PSME1 PSME2 PSTPIP2 PTAFR PTCRA PTEN PTGDS PTGES3 PTGS1 PTGS2 PTMS PTPMT1 PTPN1 PTPN2 PTPN6 PTPN7 PTPRE PTTG1 PTX3 PURB PYCARD QSOX1 RAB10 RAB11FIP1 RAB13 RAB27B RAB42 RAB5C RAB7A RAB7B RABGAP1L RAC2 RACGAP1 RAD21 RAD51AP1 RALA RALGAPA1 RALGDS RAN RANBP1 RANBP2 RAP1B RAP2B RAPGEF1 RARRES1 RASD1 RASSF2 RASSF4 RASSF5 RBBP7 RBM25 RBM38 RBM39 RBM47 RBM6 RBMS1 RBP1 RBP4 RBP7 RCAN1 RDX REEP5 REL REPIN1 RETN RGCC RGL1 RGPD5 RGS1 RGS10 RGS13 RGS2 RHBDD2 RHEB RHEX RHOB RHOBTB3 RHOH RHOQ RHOU RILPL2 RIN2 RIPK2 RIPOR2 RMDN3 RNASE1 RNASE6 RNASET2 RND3 RNF13 RNF130 RNF139 RNF144B RNF19B RNH1 RPA3 RPL22L1 RPL36A RPN1 RPN2 RPS4Y1 RPS6KA4 RPS6KA5 RRAGD RRAS RRBP1 RRM1 RRM2 RSRP1 RTN3 RTN4 RUBCN RUBCNL RUNX2 RUNX3 RXRA RYBP S100A12 S100A13 S100A8 S100B SAC3D1 SAMD4A SAMHD1 SAMSN1 SAP18 SAP30 SATB1 SCAMP5 SCARB1 SCARB2 SCCPDH SCD SCGB1A1 SCGB3A1 SCGB3A2 SCN9A SCP2 SCPEP1 SCT SDC2 SDC3 SDS SEC11A SEC61A1 SEC61B SEL1L3 SELENOK SELENOP SELENOS SELL SELPLG SEMA7A SEPHS1 SEPTIN11 SEPTIN6 SERINC5 SERPINA1 SERPINB1 SERPINB2 SERPINB9 SERPINE1 SERPINF1 SERPING1 SET SETBP1 SFT2D2 SGK1 SGMS2 SGO1 SGO2 SH2B3 SH3BGRL SH3KBP1 SHCBP1 SHD SIDT1 SIGLEC1 SIGLEC10 SINHCAF SIPA1L1 SIVA1 SKA2 SKAP1 SLA2 SLAMF7 SLAMF8 SLC11A1 SLC11A2 SLC15A3 SLC15A4 SLC16A10 SLC16A6 SLC18A2 SLC18B1 SLC1A3 SLC1A4 SLC20A1 SLC25A37 SLC25A44 SLC25A5 SLC26A2 SLC27A3 SLC2A3 SLC2A5 SLC35E1 SLC35F6 SLC38A1 SLC38A6 SLC39A10 SLC39A8 SLC3A2 SLC40A1 SLC43A2 SLC44A1 SLC45A3 SLC46A1 SLC48A1 SLC6A6 SLC7A11 SLC7A5 SLC7A7 SLC7A8 SLC8B1 SLCO2B1 SLFN11 SMAP2 SMC1A SMC2 SMC3 SMC4 SMC6 SMCHD1 SMG1 SMIM5 SMPD3 SMPDL3A SMS SMYD3 SNRNP25 SNRPB SNRPD1 SNRPD3 SNRPF SNRPG SNRPN SNX10 SNX2 SNX3 SNX6 SNX9 SOAT1 SOCS1 SOCS3 SOD2 SORT1 SOX4 SPAG9 SPARC SPC25 SPCS1 SPI1 SPIB SPN SPP1 SPRED1 SPRY1 SQSTM1 SRP19 SRPRA SRSF6 SRSF7 SSBP3 SSH2 SSR4 ST3GAL1 ST6GALNAC4 STAB1 STAT1 STK17B STK4 STMN1 STRBP STX11 STX12 STX4 STXBP2 STXBP6 SUCNR1 SULF2 SUMF2 SUMO3 SUPT16H SUSD1 SUZ12 SVIL SVIP SYAP1 SYTL3 TACC3 TAF1D TAGAP TAGLN2 TALDO1 TAMALIN TAP1 TCF19 TCF4 TCF7L2 TCL1A TCN2 TDP2 TDRD3 TENT4A TES TESC TESPA1 TET2 TFRC TGFBI TGFBR2 TGM2 TGOLN2 THAP2 THBD THBS1 THEMIS2 TIMD4 TIMM10 TIMM8B TIMP1 TIMP2 TIMP3 TK1 TKT TLE4 TLE5 TLNRD1 TLR2 TM9SF2 TMBIM1 TMED5 TMED9 TMEM106C TMEM109 TMEM123 TMEM154 TMEM160 TMEM176A TMEM176B TMEM233 TMEM37 TMEM59 TMIGD3 TMPO TMT1A TNF TNFAIP2 TNFAIP3 TNFAIP8 TNFRSF14 TNFRSF1A TNFRSF1B TNFRSF21 TNFSF10 TNFSF13B TNIK TNIP3 TNNI2 TNRC6B TNS3 TOB2 TOP1 TOP2A TPI1 TPM2 TPM4 TPP1 TPR TPSAB1 TPSB2 TPSD1 TPX2 TRABD TRAF4 TREM1 TREM2 TRIB1 TRPV2 TSC22D1 TSC22D3 TSPAN13 TSPAN4 TSPYL2 TSTD1 TTYH3 TUBA1C TUBB TUBB4B TUT4 TXN TXNRD1 TYMS UBE2C UBE2D1 UBE2J1 UBE2L6 UBE2S UBE2T UCP2 UGCG UHRF1 UNC93B1 UQCC2 USF2 USP1 USP36 UTRN VAMP5 VASH2 VASP VAT1 VCAN VCP VDAC3 VEGFA VEGFB VMO1 VMP1 VOPP1 VPS29 VPS37B VSIG4 VSIR VWA5A WARS1 WAS WTAP XBP1 XPO1 XRCC5 YPEL5 YWHAH ZBTB18 ZBTB20 ZBTB43 ZC3HAV1 ZDHHC12 ZDHHC17 ZFAT ZFP36 ZFP36L1 ZFYVE16 ZMAT3 ZMIZ1 ZMYM2 ZNF267 ZNF331 ZNF791 ZNRF1 ZNRF2 ZRANB2 ZWINT
Column: 41388_2021_2054_MOESM10_ESM.xlsx-S7_Myeloid_marker_genes-Gene
Caption: Supplementary Table 9

Genes (1105): A4GALT ABCE1 ABCG2 ABHD17C ABI3BP ABLIM1 ACE ACKR1 ACKR2 ACKR3 ACTN1 ACTR3 ADA ADAM10 ADAM23 ADAM9 ADAMTS1 ADAMTS4 ADAMTS9 ADD3 ADGRF5 ADGRG1 ADGRG6 ADGRL2 ADGRL4 ADIPOR2 ADIRF ADM ADRB1 AFF1 AFF3 AGAP3 AGO2 AHR AIF1L AKAP12 AKAP13 AKR1C3 ALCAM ALDH2 ALKAL2 ANAPC16 ANGPT2 ANKRD10 ANKRD28 ANKRD29 ANP32B ANXA3 ANXA5 AP2M1 APLN APOD APOLD1 ARC ARHGAP26 ARHGDIA ARHGEF10 ARID5A ARID5B ARL15 ARL2 ARL4A ARL6IP1 ARPC5L ARPP19 ARRDC3 ART4 ASPH ASRGL1 ATP11A ATP11C ATP13A3 ATP1A1 ATP1B3 ATP2B4 ATP5F1D ATP5MC2 ATP5MG ATP5MK ATP5PO ATP8B1 B3GALNT1 B3GNT5 B4GALT1 B4GALT5 BACE2 BAG3 BAZ1A BCAM BCAP29 BCAP31 BCAR1 BCAT1 BCL10 BCL3 BCL7C BEX3 BIRC2 BIRC3 BMP2K BMX BNC2 BORCS7 BTG2 BTG3 BTNL9 BZW2 C11orf96 C12orf57 C17orf67 C1QBP C1QTNF1 C2CD4B C6orf141 C7 CA4 CAMKK2 CAMTA1 CAPZB CARHSP1 CASP4 CAST CAVIN2 CBLB CCDC68 CCDC80 CCDC85B CCL14 CCL2 CCL21 CCL23 CCN1 CCN2 CCND1 CD109 CD14 CD151 CD200 CD320 CD36 CD47 CD55 CD9 CD93 CDC42EP3 CDC42EP5 CDC42SE1 CDH11 CDK17 CDKN1A CDKN2C CEBPB CEBPD CEMIP2 CEP68 CFI CHD2 CHD7 CHIC2 CHRDL1 CHST15 CHSY1 CISD1 CLDN10 CLEC1A CLEC2B CLIC4 CLTA CLU CMIP CNKSR3 CNN3 CNOT12 CNOT2 CNTNAP3B COL15A1 COL4A1 COL4A2 COLEC12 COMMD6 COPS9 CORO1C COTL1 COX5B COX6A1 COX6C COX7A1 COX7A2 COX7B COX7C COXFA4 CPAMD8 CPD CPE CPXM2 CRACR2B CREB5 CRIM1 CSF2RB CSF3 CSNK1A1 CSNK1E CSRP2 CST3 CTHRC1 CTNNAL1 CTSD CTSH CTSZ CX3CL1 CXCL1 CXCL12 CXCL2 CXXC5 CYB5A CYB5R3 CYBA CYP1B1 CYP26B1 CYP3A5 CYSTM1 CYTH1 CYYR1 DAB2 DAB2IP DAD1 DAPK3 DBI DCUN1D3 DDAH1 DDX21 DENND3 DENND4A DEPP1 DGKD DGKH DHODH DIPK2B DKK2 DKK3 DLC1 DLL1 DLL4 DMTN DNAJB4 DNAJC1 DNASE1L3 DOCK5 DPYSL2 DSP DST DUSP23 DUSP3 DUSP5 DUSP6 DUSP8 EBPL ECSCR EDIL3 EDN1 EDNRB EEF1B2 EEF2 EFEMP1 EFNA1 EFNA5 EFNB2 EGR1 EHD4 EID1 EIF3E EIF3F EIF3I EIF3K EIF4A1 EIF4B EIF4E EIF5A ELK3 ELL2 ELN ELOB ELOC ELOVL5 EMCN EMP1 ENO1 ENOSF1 ENPP2 ENTPD1 ENTREP1 EOGT EPB41L2 EPHX1 EPS15 ERG ERICH1 ESD ESM1 ETF1 ETS1 ETS2 EVA1C EXOC6 EXPH5 F11R F2R F8 FABP4 FABP5 FAM107A FAM107B FAM167B FAM171A1 FAM174B FAM241A FAM3C FAM43A FAM89A FAXDC2 FBL FBLN2 FBLN5 FBXO21 FCN3 FDPS FDX1 FES FGF18 FGF2 FGFR1 FGL2 FHL1 FILIP1 FJX1 FKBP5 FLNC FLRT2 FLT1 FLT4 FMNL2 FN1 FNBP1 FNDC3A FNDC3B FNIP2 FOSL1 FOSL2 FOXC1 FOXC2 FOXF1 FOXO1 FOXP1 FRMD4B FRMD6 FRMD8 FRY FSCN1 FSTL3 FURIN FUT1 FXYD6 FYN G3BP1 GABARAPL2 GADD45A GADD45GIP1 GALNT1 GAS7 GASK1B GATA6 GCLM GFUS GIMAP1 GIMAP6 GJA1 GJA5 GJC2 GLIS3 GLT8D2 GMFG GNA13 GNAQ GNB4 GNG12 GPIHBP1 GPM6A GPR146 GPRC5B GPX3 GRAP GRB10 GSN GTF3A GUSB GYPC H1-10 HAPLN3 HBEGF HDAC9 HDGF HDGFL3 HEBP1 HECW2 HEG1 HES4 HEY1 HIC1 HIF1A HINT1 HIPK1 HIPK2 HIPK3 HIVEP2 HLA-DPA1 HMCN2 HMGCS1 HMGN2 HMGN3 HNRNPA1 HNRNPC HOMER3 HOXD8 HPGD HS3ST1 HSD17B12 HSPB1 HSPB8 HSPD1 HSPE1 HSPG2 HTRA1 ICAM1 ID2 IDO1 IER3 IFI44L IFI6 IFNGR2 IGF1 IGF2BP2 IGFBP2 IGFBP3 IGFBP5 IL15RA IL1R1 IL32 IL33 IL33R IL4R IL6 IL7 IL7R INHBB INO80C INSIG1 INSR IPO11 IPO7 IRAK2 IRAK3 IRF1 IRF2BPL ITGA1 ITGA3 ITGA5 ITGA9 ITGAV ITGB1BP1 ITGB4 ITM2A ITM2C ITPKB ITPKC ITPR1 ITPR2 ITPRIP ITSN2 IVNS1ABP JAG2 JAM2 JMJD1C JUP KALRN KANK3 KAZN KBTBD11 KCNE3 KCNJ2 KCTD12 KCTD17 KCTD20 KDM6B KLF4 KLF7 KLF9 KLHL4 KMT2E KRT18 LAMA4 LAMA5 LAMB1 LAMC1 LAPTM4B LAPTM5 LAYN LCP2 LDHA LDLR LDLRAD3 LEPR LGALS1 LGALS3 LHFPL6 LHX6 LIFR LIMA1 LIMCH1 LIMK2 LIMS1 LIMS2 LIPG LITAF LMCD1 LMO2 LMO7 LOX LOXL2 LPCAT2 LRATD1 LRP10 LRPAP1 LRRC32 LRRC8A LTBP4 LTC4S LTK LY96 LYN LYST LYVE1 LYZ MAF MAFK MALL MAN1A1 MAP1B MAP1LC3A MAP2K3 MAP3K1 MAP3K13 MAP3K6 MAP3K8 MAPKAPK2 MARCHF3 MARCKS MARCKSL1 MAST4 MAT2A MBNL2 MCAM MCC MCF2L MCFD2 MCTP1 MDFIC MDK MECOM MED24 MEIS2 MEOX1 MET MFAP2 MGAT4A MGAT4C MGP MGST2 MGST3 MICOS13 MIF MINDY2 MLEC MLXIP MMP1 MMP2 MMRN1 MMRN2 MPP7 MPRIP MPZL2 MRC1 MRFAP1 MRPS6 MRTFB MSMO1 MSN MSRB3 MT1A MT1E MT1M MT1X MT2A MTRF1L MTUS1 MYADM MYH10 MYL6B MYLK MYO1B MYO6 MYOF MZT2A MZT2B N4BP2L1 NAMPT NARF NBL1 NCOA7 NDRG1 NDUFA1 NDUFA11 NDUFB10 NDUFB2 NDUFB5 NDUFB7 NDUFC1 NDUFS2 NDUFS6 NDUFS7 NECTIN2 NEDD8 NEDD9 NEURL1B NFAT5 NFATC2 NFE2L1 NFIA NFIL3 NFIX NFKB1 NFKBIZ NFYB NIBAN1 NIBAN2 NICOL1 NID1 NINJ1 NME1 NNMT NOL4L NOP53 NOS1 NOSTRIN NPC1 NPC2 NPM1 NPR3 NR2F1 NR2F2 NR4A1 NR4A2 NR5A2 NRGN NRIP1 NRP1 NRP2 NT5E NTAN1 NTRK2 NTS NUAK1 NUCB2 NUCKS1 NUCLEOLIN NUDT4 NUPR1 NXN OAF OAZ2 OCIAD2 ODF2L OGT OLFM1 OSBPL1A OSMR OST4 OTUD4 PALLD PALM PAPSS2 PARD6G PARK7 PBX1 PCBD1 PCDH12 PCSK5 PCSK6 PDE1A PDE2A PDGFA PDLIM1 PDLIM3 PDLIM4 PDLIM5 PDPN PEBP1 PELI1 PEPD PFDN2 PGLS PGM2L1 PGM5 PGRMC2 PGS1 PHC2 PHF10 PHLDA1 PHLDB1 PHLDB2 PICALM PIEZO2 PIK3C2A PIK3C2B PIK3R3 PITPNC1 PKHD1L1 PKIG PKP4 PLA1A PLAC9 PLAGL1 PLAT PLAUR PLCE1 PLCG2 PLCXD3 PLEC PLEKHG1 PLEKHG2 PLIN5 PLLP PLOD2 PLPP1 PLPP3 PLSCR1 PLSCR4 PLVAP PMP22 PNP PNPLA2 PNPLA8 POLR2I POLR2L POSTN PPA1 PPARGC1B PPFIBP1 PPP1CB PPP1R14B PPP1R15B PPP1R2 PPP2CA PPP2CB PPP3CA PPTC7 PRCP PRDM1 PRDX5 PRDX6 PRELID1 PRKAA2 PRKCE PRKCH PRKG1 PRNP PROCR PROX1 PRR5 PRSS23 PRX PRXL2A PTGDS PTGIS PTGS1 PTGS2 PTMS PTPN1 PTPRB PTPRE PTPRG PTX3 PVR PXDN PXN RAB11A RAB11FIP1 RAB13 RAB21 RAI14 RALGAPA2 RALGDS RAMP3 RAN RAP1B RAPGEF5 RAPH1 RARRES2 RASGRP3 RASSF1 RASSF2 RASSF9 RBMS1 RBMS2 RBP1 RCAN1 RCN1 RCSD1 RECK REEP1 REEP3 RELB RELN REXO2 RFC1 RFK RFLNB RFX2 RGCC RGS16 RGS3 RGS5 RHOB RHOJ RHOU RIMKLB RNASE1 RNASEH2C RND1 RNF144B RNF145 RNF19A ROMO1 RPGR RPL22L1 RPL31 RPL36A RPL4 RPN1 RPS10 RPS4Y1 RRBP1 RSL1D1 RSPO3 RTN4 RUNX1T1 RWDD1 S100A3 S100A4 S1PR1 SAMD4A SAMD5 SASH1 SAT2 SBNO2 SCARF1 SCGB1A1 SCN3A SCN3B SCN9A SDCBP2 SEC11A SEC14L1 SELE SELENOP SELP SEM1 SEMA3A SEMA3D SEMA3F SEMA3G SEMA6A SEPTIN10 SERBP1 SERPINB1 SERPINB9 SERPINE1 SERPINE2 SERTAD1 SESN3 SET SETBP1 SFRP1 SFTPC SGCE SGMS2 SHB SHC1 SHE SHROOM4 SIK2 SIN3B SINHCAF SIPA1L2 SIRPA SLC12A2 SLC14A1 SLC20A1 SLC24A1 SLC25A37 SLC25A5 SLC25A6 SLC26A2 SLC26A4 SLC27A3 SLC30A7 SLC38A1 SLC38A2 SLC39A14 SLC4A7 SLC6A4 SLC7A11 SLCO2A1 SLCO2B1 SLCO4A1 SMAD1 SMAD3 SMAD6 SMC4 SMYD2 SNAI1 SNCAIP SNCG SNRPD1 SNTB2 SNX2 SOCS2 SOCS3 SOD1 SOD2 SORBS1 SORBS2 SOSTDC1 SOX17 SOX4 SOX7 SPARC SPEN SPOCK2 SPRY1 SPRY4 SPSB1 SQLE SREBF2 SRGAP1 SRGAP3 SRI SRPX SSH1 SSTR1 ST6GAL1 STAB1 STAB2 STARD4 STAT3 STC1 STC2 STK24 STMN1 STON2 STOX2 STX11 STX12 STX7 STXBP6 SULF1 SULF2 SULT1C4 SUSD6 SVIL SWAP70 SYNE1 SYNJ2 SYNM SYNPO SYPL1 SYT15 TACC1 TACC2 TAF1D TANK TAP1 TARDBP TBX1 TBX2 TBX3 TC2N TCEAL4 TCIM TCN2 TEAD1 TEK TFF3 TFPI TFPI2 TGFBR3 TGIF1 TGM2 THBD THBS1 THSD7A TIMP1 TIMP2 TINAGL1 TLE1 TLE3 TLNRD1 TLR4 TM4SF18 TMEM100 TMEM14C TMEM165 TMEM205 TMEM245 TMEM255B TMEM258 TMEM50A TMEM70 TMT1A TMTC1 TNFAIP2 TNFAIP3 TNFRSF10B TNFRSF10D TNFRSF11A TNFRSF12A TNFRSF1A TNIP1 TNXB TOP1 TOX2 TPD52L1 TPM1 TPST2 TRIB1 TRIM22 TRIOBP TRIP10 TSC22D1 TSHZ2 TSPAN12 TSPAN13 TSPAN18 TSPAN2 TSPAN4 TSPAN5 TSPAN7 TTN TUBA1A TUBB6 TUSC3 TXN UAP1 UBE2D3 UBE2H UBE2N UCK2 UGCG UGP2 UNC5B UPP1 UQCR11 UQCRB USP53 UTRN VCAM1 VEGFA VEGFC VIPR1 VMP1 VPS13A VPS35L VPS37A VWA1 WFS1 WNK1 WTAP WWTR1 YES1 YPEL2 YWHAG YWHAH ZC3H12A ZDHHC14 ZDHHC9 ZFAND5 ZFC3H1 ZFHX3 ZNF281 ZNF331 ZNF385D ZNF521 ZNF706 ZNRF1 ZSWIM6 ZYX
Column: 41388_2021_2054_MOESM8_ESM.xlsx-S5_Endothelial_marker_genes-Gene
Caption: Atlas (TCGA) lung adenocarcinoma cohort encompassing 533 patients (for marker genes see Supplementary Tables **7**)  Supplementary Table 7

Genes (213): A2M ABCA1 ABHD17A ADGRF5 ADGRG1 AKNA AKR1C3 ANGPT1 ANXA1 APMAP AQP3 AREG ARL4C ATM BIN2 BMP5 C12orf75 C16orf89 C1orf21 C1orf56 C4BPA C5 CA2 CCL3 CCL4 CCL4L2 CCND2 CCND3 CD164 CD1C CD1E CD247 CD47 CD7 CD74 CDC42SE1 CDH11 CEBPD CEP78 CES1 CFLAR CHST2 CIITA CKLF CLDN1 CLEC10A CLIC3 CMC1 CORO1A CSF2RA CST7 CTBP2 CTSC CTSW CX3CR1 CXCR4 CYRIB DBI DKK3 DSTN EFHD2 ENTPD1 FCER1A FCER1G FCGR3A FGFBP2 FGFR3 FGL2 FLNA FMO5 FOLR1 FOSL2 GFOD1 GK5 GKN2 GNG2 GNLY GNPTAB GPC3 GPR183 GPR65 GSAP GSTP1 GZMA GZMB GZMH GZMM HCST HIPK2 HLA-DPA1 HLA-DPB1 HLA-DQA2 HLA-DQB2 HLA-DRA HLA-DRB1 HMGN3 HOPX ID4 IFITM2 IGFBP7 IL2RB IL7R ITGA8 ITGAL ITGB2 ITGBL1 JAK1 KLF2 KLF3 KLRB1 KLRD1 KLRF1 LGALS2 LGMN LHX9 LIMCH1 LITAF LPCAT1 LTB LTBP2 LUM LYN MAP3K8 MAPK1 MAPRE2 MARCKS MATK MBP MEF2C METRNL MGP MS4A6A MTSS1 MUC1 MYBL1 MYO1F MYOM2 NAPSA NCR3 NDRG2 NDUFB2 NFE2L2 NKG7 NPC2 NPNT NR4A3 OGFRL1 PAK1 PEA15 PGC PIGR PIK3C2G PIP4K2A PKIB PLAC8 PLD4 PLEK PLEKHH2 PLEKHO1 PPA1 PRF1 PRSS23 PTGDR PTGDS PTPN12 PTPN4 PTPRE PYHIN1 RAB29 RAP1B RAP2B RASSF1 REL RGCC RGS1 RGS10 RNASE1 ROBO2 RPL36A RUNX3 S100B S1PR5 SAMD3 SCGB3A1 SCGB3A2 SCN7A SELENBP1 SELENOP SERPINB9 SFTA2 SH2D1B SLA SLC34A2 SORL1 SPN SPON2 STK17B STK4 SYNE1 SYTL3 TAMALIN TBX21 TES TFDP2 TGFB1 TLE4 TLE5 TPST2 TTC38 TXK TYROBP VPS37B ZEB2
Column: 41388_2021_2054_MOESM12_ESM.xlsx-SuppTable9_1-Complete_signatures
Caption: simplified signature of 20 genes separated patients into prognostic subgroups (Fig. 5F, Supplementary Fig. **11**)  Supplementary Table 11

Genes (783): A1BG ABCA1 ABCE1 ABHD15 ACAP1 ACP2 ACTN1 ADAM12 ADAM19 ADAM8 ADAMTS12 ADAMTS2 ADAP2 AEBP1 AFF3 AGTRAP AHI1 AHNAK2 AHSA1 AKAP5 AKAP9 ALOX5AP ANGPTL2 ANKRD11 ANKRD12 ANKRD22 ANTXR1 AP1S2 AP2S1 APOBEC3G APP AREG ARF4 ARGLU1 ARID1B ARID3A ARID4B ARIH1 ARL4C ARLN ARPC2 ATF3 ATF5 ATG101 ATG3 ATOX1 ATP2A3 B4GALT1 BAG1 BAG3 BANP BASP1 BCL11A BCL2A1 BCL2L11 BCL7A BICC1 BICDL1 BLNK BNIP3L BST2 BTG2 C12orf75 C1orf54 C3AR1 CA12 CACYBP CALHM6 CALR CALU CAMK2N1 CAPZB CARD11 CASP1 CASP4 CBFA2T3 CBX4 CBX6 CCDC186 CCDC50 CCDC69 CCL3 CCL3L1 CCL4 CCL5 CCN4 CD14 CD2AP CD300A CD38 CD3D CD40 CD48 CD7 CD82 CD8A CD8B CDA CDC42EP5 CDC42SE2 CDH11 CDK2AP2 CDKN2D CDYL CEBPD CENPC CERCAM CERS6 CFLAR CHAF1A CHD9 CHI3L1 CHML CHMP1B CHN1 CHORDC1 CIB2 CIITA CISD1 CKAP4 CKS2 CLEC11A CLEC2B CLEC2D CLEC4C CLIC3 CLMP CLN8 CMKLR1 CNDP2 CNN2 CNOT6L COBLL1 COL10A1 COL11A1 COL12A1 COL16A1 COL17A1 COL3A1 COL4A1 COL4A2 COL5A1 COL5A2 COL6A1 COL6A3 COL8A1 COQ7 CORO1A CORO7 COTL1 COXFA4L3 CPXM1 CREB3L1 CREM CRTAM CSF1 CSF1R CSF2RB CSNK1G2 CST7 CTHRC1 CTSB CTSH CTSK CTSW CUX1 CXCL10 CXCL9 CXCR3 CXCR4 CXXC5 CYB561A3 CYFIP2 CYP1B1 CYP7B1 DAAM1 DCK DDB1 DDIT4 DDR2 DDX18 DDX24 DEDD2 DENND4A DERL3 DFFA DIO2 DIPK2A DMXL2 DNAJA4 DNAJB1 DNAJB4 DNAJB9 DNAJC15 DNASE1L3 DPYSL3 DSE DSG2 DSP DST DUSP2 DUSP4 DUSP5 DYNLT1 ECM1 EDEM1 EFEMP2 EGLN3 EIF2AK4 EIF4A3 EMB EMILIN1 ENAH ENC1 ENO1 ENPP2 ENTPD1 EPSTI1 ERN1 ERO1B ERP29 ETV3 ETV6 EVA1B EVL EZR F13A1 F2R FABP5 FAM114A1 FAM20C FAM3C FAM53C FAP FBXO32 FCGR1A FCGR2A FCGR2B FCGR3A FCHSD2 FGL2 FHL2 FILIP1L FKBP10 FKBP11 FKBP2 FKBP4 FLNB FMOD FNDC1 FOSL2 FOXO1 FPR3 FRMD6 FSCN1 FSTL1 FUS FYB1 FYTTD1 G0S2 GALNT1 GAPT GAS6 GBP1 GBP2 GBP4 GBP5 GDI2 GGNBP2 GGT5 GIMAP4 GJA1 GJB2 GK GNG7 GNL3 GOLM1 GPBP1 GPC6 GPM6B GPR183 GPR65 GPR84 GPX7 GPX8 GRAMD1B GRB2 GREM1 GTPBP1 GUK1 GXYLT2 GZMA GZMB GZMH GZMK HAPLN3 HDLBP HERPUD1 HIGD1A HIVEP1 HLA-DPA1 HLA-DPB1 HLA-DRB1 HNRNPUL1 HOPX HS3ST3B1 HSPA1A HSPA1B HSPA5 HSPA6 HSPB1 HSPD1 HSPE1 HSPH1 HTRA1 HTRA3 HYOU1 ICAM1 ICOSLG IDH3A IDI1 IER3 IFI27 IFITM3 IFNAR2 IFNG IFNGR2 IFRD1 IGFBP2 IGFBP5 IKBIP IKZF1 IL1B IL1R1 IL32 IL3RA IL4I1 INHBA INPP4A INTS6 IRF1 IRF2BP2 IRF4 IRF7 IRF8 ISG15 ISG20 ISLR ITGA11 ITGA3 ITGAV ITGB4 ITGB5 ITGBL1 ITM2A ITM2C ITPR2 JCHAIN JMY JOSD1 KCTD12 KDELR1 KDELR2 KDELR3 KDM6B KIAA1217 KIF26B KLF13 KLRC2 KPNA2 KRT10 KRT19 KRT5 KRT7 KRT8 LAG3 LAMA3 LAMB1 LAMC2 LAMP5 LAP3 LCP2 LDHA LDLRAD4 LILRA4 LILRB1 LILRB4 LIMS1 LMAN1 LMCD1 LOX LOXL1 LOXL2 LPIN1 LRCH3 LRRC26 LTB LUC7L3 LUM LXN LY6E LYST MAFB MAGED1 MALT1 MANF MAP1A MAP2K6 MAP3K2 MAP4K4 MAPKAPK2 MARCKS MARCKSL1 MCOLN2 MDFI MDFIC MDK MDM4 MED13L MED26 MEF2C MEF2D METRNL MFAP2 MGAT1 MGAT4A MMD MMP11 MMP14 MMP2 MPEG1 MRC2 MRPL18 MS4A6A MSL2 MX1 MXD1 MXD4 MXRA5 MXRA8 MYBL2 MYDGF MYH9 MYLK MZB1 N4BP2 N4BP2L1 NASP NBL1 NCOR2 NDUFC2 NEK8 NFATC2IP NFE2L3 NFKB1 NFKB2 NFKBID NGLY1 NIBAN3 NINJ1 NKG7 NNMT NOP56 NOP58 NOPCHAP1 NPIPB5 NPL NR3C1 NR4A1 NR4A2 NR4A3 NREP NRP2 NSMCE3 NTM NUAK1 NUCB2 NUDT22 NXN ODC1 ODF2L OFD1 OGT OPN3 OSBPL8 OSTC P2RY14 P3H1 P3H4 P4HA2 P4HB PACSIN1 PALLD PARK7 PAXX PCDH7 PCNX4 PCOLCE PDE3B PDE4B PDE7A PDGFC PDGFRA PDIA3 PDIA6 PDLIM2 PDLIM7 PDPN PEA15 PERP PFKFB2 PGAM1 PHB1 PHEX PHLDA3 PHPT1 PIM2 PKM PLAAT4 PLAC8 PLAU PLD4 PLEK PLEKHO1 PLK2 PLOD2 PLP2 PLTP PLXNA4 PMEPA1 PNISR PNN PNRC1 POLB POLR2A POSTN PPA1 PPFIBP1 PPIB PPIC PPIF PPM1K PPP1CC PPP1R10 PPP1R14B PPP1R15A PRCP PRDM1 PRDX4 PRELID1 PRKCB PRMT9 PRPF38B PRRX1 PRSS23 PRSS3 PSMA4 PSMA7 PSMB5 PSMB8 PSMB9 PSME1 PSME2 PSTPIP2 PTCRA PTGDS PTK7 PTMS PTPN1 PTPN22 PTPRE PTTG1IP RAB11FIP1 RAB13 RAB27A RAB31 RABAC1 RABGAP1L RAI14 RALA RALGAPA1 RANBP2 RASD1 RASSF2 RASSF4 RBM25 RBM38 RBM39 RBM6 RCN1 RCN3 REL REPIN1 RGCC RGPD5 RGS1 RGS10 RGS13 RGS2 RHOB RHOBTB3 RNASE1 RNASE6 RNASET2 RNF139 RPS6KA4 RRBP1 RSRP1 RTRAF RUBCN RUBCNL RUNX1 RUNX2 S100A16 S100A4 S100P SAA1 SACK1A SCAMP5 SCN9A SCT SEC31A SEC61B SEL1L3 SELENOS SELL SEMA7A SEPHS1 SEPTIN6 SERPINB1 SERPINF1 SERPINH1 SETBP1 SFRP2 SFT2D2 SH2B3 SH3KBP1 SH3PXD2A SH3PXD2B SHD SIDT1 SIGLEC10 SINHCAF SIRAL2 SIVA1 SLA2 SLAMF7 SLAMF8 SLC12A8 SLC15A4 SLC1A4 SLC20A1 SLC2A1 SLC35E1 SLC38A1 SLC39A7 SLC39A8 SLC44A1 SLC7A5 SMC6 SMG1 SMIM3 SMIM5 SMPD3 SMYD3 SNRPN SNX6 SOCS3 SOD2 SOX4 SPATS2L SPCS1 SPHK1 SPIB SPON2 SPP1 SRP19 SRPRA SRPX2 SRSF6 SRSF7 SSR2 SSR3 SSR4 ST6GALNAC4 STAB1 STAT1 STEAP1 STMN1 STRBP SUB1 SULF1 SULF2 SURF4 SUSD1 TAF1D TAGAP TAMALIN TAP1 TCEAL9 TCF4 TCL1A TDO2 TENT4A TGFBI THBS2 THEMIS2 THY1 TIGIT TLR2 TMED3 TMED9 TMEM158 TMEM167A TMEM176A TMEM176B TMEM208 TMEM45A TNC TNFAIP3 TNFAIP6 TNFAIP8 TNFRSF21 TNFRSF9 TNFSF10 TNFSF13B TNFSF9 TNRC6B TNS3 TOB2 TPI1 TPM2 TPM4 TRABD TRAF4 TSHZ2 TSPAN13 TSPYL2 TTC3 TUBA1A TUBA1C TUBB TUT4 TWIST1 TYMP UACA UBE2J1 UBE2L6 UBE2S UGCG UNC5B USP36 UTRN VAMP5 VASH2 VCAM1 VCAN VEGFA VEGFB VGLL4 VMP1 VSIR WARS1 XAF1 XBP1 YIF1A YIPF5 YPEL5 ZBTB1 ZBTB18 ZC3HAV1 ZDHHC17 ZEB2 ZFAND2A ZFAT ZFP36L1 ZMYM2 ZNF267 ZNF331 ZNF503 ZNF791 ZNRF2 ZRANB2
Column: 41388_2021_2054_MOESM12_ESM.xlsx-SuppTable9_1-Unnamed_1
Caption: simplified signature of 20 genes separated patients into prognostic subgroups (Fig. 5F, Supplementary Fig. **11**)  Supplementary Table 11

Paper: PMC8677623 (part 2 of 3)
